Paper: PMC12269975 (part 8 of 9)
Source: Rummagene, which extracts columns of genes from supplementary tables. Genes are given as human symbols even where the study used another organism, and not in the table's order.

Column: mmc5.xlsx-GSE81550-Ensembl_Gene_ID
Genes (1475): A2M A4GALT AASS ABCA10 ABCA8 ABCA9 ABCC5 ABCF2-H2BK1 ABLIM2 ACAA1 ACAA2 ACADS ACADSB ACE2 ACKR1 ACKR3 ACLY ACOT11 ACOT12 ACOT9 ACSL1 ACSL5 ACSM3 ACVRL1 ADAM15 ADAM23 ADAM33 ADAM9 ADAMTS13 ADAMTS15 ADAMTS2 ADAMTS3 ADAMTS5 ADAMTS6 ADAMTS9 ADAMTSL5 ADARB2 ADCY4 ADCYAP1R1 ADGRA1 ADGRD1 ADGRF5 ADGRG7 ADGRL1 ADH1A ADH1C ADH4 ADI1 ADM2 ADRA2B ADRA2C AEBP1 AFAP1 AFAP1L1 AGAP1 AGBL2 AGPAT4 AGXT2 AHNAK2 AIFM3 AIM2 AJM1 AKAP19 AKAP3 ALB ALDH18A1 ALPK2 ALPK3 AMDHD1 AMIGO3 AMPD1 AMZ1 ANGPT1 ANGPT2 ANGPTL2 ANGPTL6 ANKRD13B ANKRD22 ANKRD27 ANLN ANO10 ANO2 ANXA2 AOC1 AP3M2 APH1B APLP1 APOLD1 ARAP2 ARAP3 ARFGEF3 ARHGAP10 ARHGAP11A ARHGAP11B ARHGAP23 ARHGAP28 ARHGAP6 ARHGEF15 ARHGEF25 ARK2C ARMC9 ARMH1 ARSF ARSJ ASAP2 ASF1B ASIC1 ASNS ASPA ASPG ASPM ASRGL1 ASS1 ATAD2 ATAD3C ATP1B3 ATP6V1B1 AURKA AURKB AVPR1A B3GALNT1 B3GLCT B3GNT5 B4GALNT1 BAALC BAG3 BATF2 BCAR1 BCAT1 BCKDHB BCL2L10 BCL2L14 BCL6B BCO2 BDH2 BDKRB2 BEND3 BEX5 BFSP1 BHLHE22 BICD1 BIRC3 BIRC5 BLK BLNK BMF BMP10 BMP5 BRF2 BRSK1 BSG BST2 BTLA BTN2A2 BTN3A3 BUB1 BUB1B BZW2 C18orf54 C1QL1 C1QTNF5 C1QTNF6 C1R C1RL C1S C1orf198 C20orf204 C22orf23 C3orf52 C3orf70 C4orf46 C5orf46 C6orf132 C7 C9 C9orf152 CA12 CA9 CABP4 CACNA1C CACNA1H CACNA2D1 CACNB3 CALU CAMK2N2 CAMK4 CAP2 CAPG CAPN11 CAPN2 CASQ2 CASTOR2 CAV1 CAVIN1 CBLN1 CBX2 CBX6 CCDC110 CCDC150 CCDC74A CCDC9B CCL14 CCL18 CCL19 CCL3L3 CCL4L2 CCL5 CCN3 CCN4 CCNA2 CCNB1 CCNB2 CCNE1 CCNE2 CCNF CCNP CCR7 CCS CD109 CD160 CD1C CD200 CD244 CD248 CD34 CD55 CD5L CD69 CD79A CD8A CD8B CD93 CDC20 CDC25A CDC25C CDC37L1 CDC42EP5 CDC45 CDC6 CDCA2 CDCA3 CDCA4 CDCA5 CDCA7 CDCA8 CDCP1 CDH13 CDH19 CDH24 CDHR2 CDK1 CDKN2A CDKN2B CDKN3 CDR2L CDT1 CELSR3 CENPA CENPE CENPF CENPH CENPI CENPK CENPL CENPW CEP152 CEP55 CEP97 CETP CFHR3 CFHR5 CFP CHAC1 CHAF1B CHEK1 CHML CHN1 CHRM2 CHSY1 CHSY3 CILP2 CIP2A CKAP2L CKMT2 CKS2 CLDN15 CLEC11A CLEC12A CLEC14A CLEC1B CLEC3B CLEC4F CLEC4G CLEC4M CLIP2 CLIP3 CLSPN CNTN1 CNTNAP1 COBLL1 COL10A1 COL13A1 COL5A3 COL7A1 COLEC10 COLGALT1 CORO6 COX4I2 COX7A1 COXFA4L2 CPA3 CPEB1 CPQ CPT1A CPT2 CPXM2 CPZ CR2 CRABP2 CRACDL CREB5 CRHBP CRISPLD2 CRTAM CRYAB CRYBG1 CSMD2 CSPG4 CSPG5 CSRNP1 CSTA CTH CTSO CTSW CTTNBP2 CX3CR1 CXCL11 CXCL13 CXCL14 CXCL2 CXCL5 CXCL9 CYP17A1 CYP1A2 CYP1B1 CYP27B1 CYP2B6 CYP2C8 CYP2C9 CYP2E1 CYP3A4 CYP3A43 CYP3A7 CYP3A7-CYP3A51P CYP4A11 CYP4A22 CYP4V2 CYP4X1 CYP7B1 CYS1 CYTH3 CYYR1 DAB2IP DACT3 DAPK3 DBN1 DCAF13 DDIAS DDIT4 DEGS1 DEPDC1 DEPDC1B DEPDC7 DESI2 DGKH DGKI DHODH DIAPH3 DIPK2B DIRAS3 DLEC1 DLG5 DLGAP4 DLGAP5 DLL4 DNAH10 DNAJB1 DNAJB5 DNAJC12 DNAJC6 DNASE1L3 DNM1 DOCK6 DOK5 DPYSL2 DRD1 DSCAML1 DSCC1 DSTYK DTHD1 DTL DUSP10 DUSP6 DUSP7 DUSP9 DYNC1I1 DYNLT2B E2F1 E2F2 E2F7 E2F8 EBF1 EBF2 EBI3 ECSCR ECT2 EDIL3 EDNRB EEF1A2 EFNA3 EFNA4 EFNB1 EFNB2 EFS EGLN3 EHD2 EIF5A2 ELFN2 ELMO3 ELN EMCN EMP1 ENAH ENO3 ENOX1 ENPP3 ENTREP3 EOGT EOMES EPCIP EPS8L3 EPSTI1 ERCC6L ERFE ERI2 ERRFI1 ESAM ESM1 ESR1 ESRRG ETV4 ETV7 EVA1B EXO1 EXOC3L4 F2RL3 FABP4 FABP5 FADS3 FAM107A FAM110A FAM124B FAM131B FAM151A FAM162B FAM171A2 FAM174B FAM180A FAM219A FAM78B FAM81A FANCB FANCC FANCD2 FANCE FAT1 FAXDC2 FBLIM1 FBLN1 FBP1 FBXL18 FBXL22 FBXL7 FBXO32 FCAMR FCGBP FCGR2B FCN2 FCN3 FCRL3 FCRL5 FCRL6 FGA FGB FGD1 FGF1 FGF14 FGF21 FGFR2 FGG FIGNL2 FITM1 FJX1 FKBP14 FKBP9 FLRT3 FLT1 FLVCR1 FOSB FOSL1 FOXC1 FOXK1 FOXM1 FOXO1 FOXS1 FREM2 FSD1L FUT1 FXN FZD2 FZD6 G6PD GAB2 GABRA5 GABRD GAL3ST4 GALNT10 GAREM2 GARS1 GAS2L3 GBA1 GBP1 GBP4 GBP5 GBP6 GBP7 GCAT GCDH GDPD1 GFPT2 GINS1 GINS3 GINS4 GJA1 GJA4 GJA5 GJC1 GK GLB1L GLI2 GLI3 GLS GMPR GNA12 GNB3 GP1BA GP1BB GPC2 GPC3 GPD1L GPHN GPM6A GPR173 GPR174 GPR176 GPR35 GPR4 GPR82 GPRIN1 GPSM1 GPT GRB14 GREM1 GRID1 GRM8 GRPEL2 GSTA2 GTSE1 GUCY1A2 GXYLT2 GZMH GZMK H2AX H2AZ1 H6PD HADHB HAMP HASPIN HBA1 HBA2 HBB HBD HCN2 HDAC11 HDC HDIP1 HEPACAM HEPN1 HERC5 HES2 HES4 HES6 HEY1 HEYL HHIP HIGD1B HILPDA HJURP HLA-A HLA-B HLA-C HLA-DOB HLA-F HMCN1 HMGCL HMGCLL1 HMMR HOMER3 HOXA3 HOXA5 HP HRH1 HS3ST1 HS3ST2 HS3ST3B1 HSD17B14 HSPA12A HSPA12B HSPB1 HSPG2 HSPH1 HTR2B HYAL2 ICOS IDNK IDO2 IER5 IFI44 IFI44L IFITM1 IFT56 IGF1 IGF1R IGF2 IGF2BP2 IGF2BP3 IGFBP1 IGFBP3 IGFBP6 IGFBP7 IGLL5 IKZF3 IL12RB2 IL13RA2 IL17D IL18R1 IL1RAP IL20RA IL33R ILDR1 IMPDH1 IMPDH2 INKA1 INKA2 INPP5J INS-IGF2 INTS8 IPCEF1 IRAK1 IRF4 IRX3 ISLR ISLR2 ITGA2 ITGA3 ITGA5 ITGA8 ITGAL ITGAV ITGB1BP1 ITLN1 ITLN2 ITPRIP JAG1 JAG2 JAM3 JCHAIN JPT1 JSRP1 KANK4 KAZALD1 KCND3 KCNE3 KCNE4 KCNIP3 KCNJ10 KCNJ5 KCNJ8 KCNK1 KCNK13 KCNS3 KCTD1 KCTD17 KDELR3 KHDRBS3 KIAA0408 KIAA1614 KIAA1755 KIF11 KIF14 KIF15 KIF18A KIF18B KIF20A KIF23 KIF26B KIF2C KIF3A KIF4A KIFC1 KITLG KLC2 KLF5 KLF9 KLHDC8B KLHL29 KLHL30 KLHL42 KLRC1 KLRD1 KLRK1 KPNA2 KRT17 KRT86 KRTCAP3 KSR1 LAG3 LAMB1 LAMC1 LAMP3 LAP3 LAPTM4B LARP6 LAX1 LCTL LDLRAD2 LDLRAD3 LGALS3BP LGSN LHFPL2 LHPP LHX6 LIFR LIMK1 LIMK2 LINC02798 LINGO1 LLGL1 LMCD1 LMNA LMNB1 LMNB2 LOXL1 LOXL4 LPA LPAR5 LPCAT1 LPIN2 LPL LRAT LRCH2 LRFN4 LRP10 LRP12 LRRC32 LRRC37A3 LRRC49 LRRC55 LRRN3 LTBP1 LTBP2 LUZP1 LY6E LY9 LYPD3 LZTS1 LZTS2 MACIR MAD2L1 MAGED4 MAGED4B MAGEH1 MAL MAMDC4 MAMSTR MANF MAP1B MAP4 MAP7D1 MAPK12 MAPK8IP2 MAPT MARCHF3 MARCO MARVELD1 MC1R MCAM MCCC1 MCF2L2 MCHR1 MCM10 MCM2 MCM6 MCTP1 MCTP2 MDFI MECOM MED22 MEI1 MEIS3 MELK MELTF MEOX1 MEP1B METRNL METTL27 MEX3A MEX3B MFAP2 MFGE8 MFRP MGMT MGP MICAL2 MIER2 MINAR1 MIOX MKI67 MLLT11 MLYCD MME MMP11 MMP14 MMP17 MMP23B MMS22L MN1 MNS1 MPP3 MPZL1 MRAS MRTFA MS4A1 MSC MSN MSTO1 MSX1 MT1F MT1G MT1H MT1M MT1X MT2A MTBP MTCL2 MTHFD1L MTMR11 MTMR2 MUC1 MUC13 MUC6 MUSK MXRA7 MXRA8 MYBL2 MYH11 MYH4 MYH9 MYL6B MYL9 MYO1A MYO1D MYOM2 MZB1 N4BP2L1 N4BP3 NAAA NALF2 NAP1L2 NAT2 NCAPG NCAPH NCR3 NCS1 NDC80 NDE1 NDN NDRG2 NDRG3 NDST3 NECTIN1 NEIL3 NEK2 NES NETO2 NFATC4 NGFR NIBAN2 NICOL1 NLGN2 NMB NMUR1 NNMT NOS3 NOTCH1 NOVA2 NOX4 NPAS2 NPTX2 NPW NPY1R NRARP NRK NT5DC2 NT5M NTRK2 NUDCD1 NUDT1 NUDT17 NUDT7 NUF2 NUSAP1 OAS2 OASL OGN OIT3 OLFML2A OMG OPN1SW OR51E1 ORC1 ORC6 OSBPL3 OXER1 OXTR P2RY10 P2RY12 P2RY13 P3H4 P4HA2 PABPC1 PABPC3 PABPC4L PACC1 PADI2 PALD1 PANK1 PAQR4 PARD6G PARPBP PATL2 PBK PCBP3 PCDH17 PCDHB11 PCDHB13 PCDHB14 PCDHGA1 PCDHGA10 PCDHGA11 PCDHGA12 PCDHGA2 PCDHGA3 PCDHGA4 PCDHGA5 PCDHGA6 PCDHGA7 PCDHGA8 PCDHGA9 PCDHGB1 PCDHGB2 PCDHGB3 PCDHGB4 PCDHGB5 PCDHGB6 PCDHGB7 PCDHGC3 PCDHGC4 PCDHGC5 PCK1 PCOLCE PCSK5 PCSK7 PCTP PDE4C PDGFA PDGFB PDGFRB PDLIM7 PEA15 PEAK1 PECAM1 PFKFB4 PFKP PFN2 PGF PHETA2 PHGDH PHLDA2 PHLDA3 PHLDB1 PHYHD1 PI15 PIAS3 PIEZO2 PIF1 PIGV PIMREG PIP5K1C PITPNM3 PKDCC PKMYT1 PKNOX2 PLA2G2D PLAAT3 PLAAT4 PLAC8 PLAT PLAUR PLCB1 PLCD3 PLCE1 PLCG1 PLD1 PLEKHG2 PLEKHG5 PLEKHG7 PLEKHN1 PLIN1 PLIN2 PLK1 PLK4 PLOD3 PLP2 PLPP3 PLVAP PLXDC1 PLXNA1 PLXNC1 PLXND1 PMCH PMEPA1 PMP22 PNMA1 PNPLA7 PODXL POGLUT2 POLE2 POLR1E POU2AF1 PPM1E PPM1F PPM1H PPP1R13L PPP1R1C PPP2R1B PPP2R2B PRAF2 PRAG1 PRC1 PRDM5 PRELID3A PRF1 PRKD1 PRKDC PRMT2IP PROB1 PRR11 PRR16 PRR7 PRRX1 PRSS23 PRSS27 PSMB9 PSPH PTGER3 PTGR1 PTH1R PTH2R PTK6 PTP4A3 PTPDC1 PTPN14 PTPRR PTTG1 PVALB PXDNL PYCR1 PYGB PYHIN1 QPCT RAB23 RAB31 RAB3B RAB3C RAB6B RACGAP1 RAD51 RAD51AP1 RAD54L2 RAI1 RANBP3L RAPH1 RASD2 RASGEF1B RASGRF2 RASL12 RBM20 RBM24 RBM3 RBMXL1 RBP5 RBP7 RCL1 RDH5 REN RET RFC4 RFLNB RFX8 RGCC RGMA RGS12 RGS4 RGS7BP RHBDF1 RHOC RIN1 RIPOR2 RNASE1 RNASEH2A RND3 RNF144A RNF152 RNF24 ROBO1 ROBO4 RPGRIP1L RPS6KL1 RRM2 RRP12 RSAD2 RTL8B RTL8C RUMY3 RUMY4 RUNX1 RUSC1 RXRG RYR2 S100A10 S100A6 S1PR3 SAA2-SAA4 SACK1D SACK1F SAPCD2 SAT2 SCARA5 SCARF2 SCML4 SCN4B SCN7A SDCBP2 SDS SELENOM SELENON SEMA3F SEMA4F SEMA5B SEMA6D SEPTIN5 SEPTIN8 SERF1A SERF1B SERP2 SERPINE1 SERPINE2 SERPINI1 SEZ6L2 SFRP4 SFXN2 SFXN3 SGIP1 SGO1 SGO2 SGSM1 SH2D1A SH3PXD2B SHANK1 SHC1 SHCBP1 SHISA4 SHROOM4 SIGLEC11 SIGLEC16 SIPA1L2 SKA1 SKA3 SKAP1 SLAMF6 SLAMF7 SLC13A2 SLC13A3 SLC14A1 SLC14A2 SLC16A12 SLC16A3 SLC1A3 SLC1A7 SLC22A10 SLC22A15 SLC25A30 SLC26A2 SLC26A6 SLC35D4 SLC35E4 SLC36A1 SLC38A4 SLC39A10 SLC39A13 SLC39A5 SLC41A3 SLC45A1 SLC45A4 SLC4A11 SLC4A3 SLC4A4 SLC52A2 SLC5A12 SLC6A8 SLC6A9 SLC7A1 SLC7A11 SLC7A5 SLC9D1 SLCO1B3-SLCO1B7 SLCO2A1 SMAGP SMARCD3 SMC4 SMIM24 SMIM3 SMOX SMPD3 SMTN SMYD3 SNAI1 SNCA SNCG SOCS2 SOX17 SOX18 SOX4 SOX5 SP6 SPATC1L SPATS2 SPC24 SPDL1 SPEG SPHK1 SPIC SPINDOC SPINK5 SPIRE1 SPOCK1 SPP1 SPP2 SPRY2 SPTLC3 SQLE SRD5A3 SRGAP1 SRGAP2 SRGAP2B SRM SRXN1 SSC5D SSUH2 ST3GAL6 ST6GALNAC4 STAB2 STAT1 STAT4 STC1 STC2 STEAP1 STEAP2 STEAP3 STEAP4 STIL STK39 STRIP2 STX1A STXBP1 STXBP5 SULT1A2 SULT2A1 SUSD2 SV2B SVIL SYDE2 SYNJ2 SYNM TAGLN TAGLN2 TAPT1 TAT TAX1BP3 TBC1D16 TBX2 TBX21 TCF15 TCF19 TCF4 TCFL5 TCIM TCOF1 TDO2 TEAD3 TEAD4 TECTA TENT5C TES TESK2 TFAP2A TFF3 TFRC TG TGFB1I1 TGFB2 TGFBI TH THBS4 THSD4 THY1 TICRR TIE1 TIMD4 TIMP1 TKT TLCD3A TLN2 TLR10 TLR5 TMC7 TMEFF1 TMEM100 TMEM108 TMEM119 TMEM125 TMEM132A TMEM150B TMEM151A TMEM154 TMEM165 TMEM184B TMEM237 TMEM54 TMEM65 TMEM74B TMEM98 TMT1B TNFRSF17 TNFSF15 TNFSF4 TNR TOP2A TP53I11 TP53I3 TPBG TPD52L2 TPM1 TPM2 TPM4 TPPP3 TPRG1 TPSAB1 TPSB2 TPX2 TRAIP TRAT1 TREM2 TRIB1 TRIL TRIM16 TRIM22 TRIM47 TRIM55 TRIM65 TRIOBP TRIP13 TRNP1 TROAP TRPC1 TRPM4 TRPS1 TRPV3 TSHZ3 TSPAN18 TSPAN32 TSPAN5 TSPAN7 TTC36 TTK TTLL1 TTYH3 TUBA1A TUBA1B TUBA1C TUBB2A TUBB3 TUSC3 TWIST1 UACA UBE2C UBE2L6 UBE2S UBE2T UCHL1 UCK2 UHRF1 ULBP2 UPP2 VAT1 VDR VEGFC VIPR1 VPREB3 VWF WDHD1 WDR62 WDR76 WNK4 WNT4 WNT9B WSCD1 WWC3 XCL1 XCL2 XK XRCC2 XXYLT1 YBX3 YEATS2 YKT6 YWHAZ ZBTB47 ZC2HC1A ZC3H13 ZC3HAV1L ZFP36 ZFP92 ZMYND12 ZNF423 ZNF518B ZNF532 ZNF684 ZNF703 ZNF775 ZNF831 ZRANB1 ZWILCH ZYX

Column: mmc6.xlsx-GSE20140-Unnamed_6
Genes (525): A2M AADAT ABCA8 ABCB4 ACAA1 ACAA2 ACACA ACACB ACADS ACOT12 ACOX2 ACSL1 ACSM2A ACSM2B ACSM3 ACSM5 ADAMTSL2 ADAP1 ADGRG7 ADH1A ADH1B ADH4 ADH6 ADIRF ADRA1B AEBP1 AFM AGXT AGXT2 AHSG AKR1B10 AKR1C2 AKR1C3 AKR1C4 AKR1D1 AKR7A3 ALDH3A1 ALDH6A1 ALDH8A1 ALDOB ALPL AMDHD1 ANG ANGPTL3 ANGPTL4 ANGPTL6 ANXA10 ANXA2 APCS APOA1 APOA5 APOC3 APOC4 APOF APOL3 APOM ARG1 ART4 ASGR2 ASPM ASS1 ATF5 ATOH8 AURKA AUTS2 AXIN2 AXL AZGP1 BCAT2 BEX1 BGN BHMT BOP1 C1QTNF1 C1R C1RL C1orf162 C6 C7 C8A C8B C8orf33 CA12 CA2 CA5A CAMK2B CAP2 CBS CCDC3 CCL15 CCL19 CCL2 CCL21 CCL5 CCN1 CCN2 CCNB2 CCT3 CD14 CD163 CDA CDC20 CDCA5 CDH1 CDHR2 CDO1 CELSR3 CETP CFD CFHR2 CHST4 CIDEB CKS1B CLEC1B CLEC3B CLEC4G CLEC4M CLIC6 CLTRN CNGA1 COL18A1 COL7A1 COLEC10 COLEC11 COMT COX7B2 COXFA4L2 CPEB3 CPN1 CPN2 CPS1 CREB3L3 CRHBP CRISPLD2 CRYAA CRYL1 CSF1R CSRNP1 CTAG2 CXCL12 CXCL14 CXCL2 CYP1A2 CYP26A1 CYP2A6 CYP2A7 CYP2C18 CYP2C8 CYP2C9 CYP2D6 CYP2D7 CYP2E1 CYP2J2 CYP39A1 CYP3A4 CYP3A43 CYP3A7 CYP4A11 CYP4V2 CYP8B1 DAO DBH DCN DDX39A DEFB1 DHRS1 DIO1 DMGDH DNASE1L3 DPT DPYS DUSP1 ECHS1 ECM1 EFEMP1 EGR1 EIF4E3 ENG ENO3 EPCAM EPHA1 EPHX2 EPSTI1 ESM1 ESR1 ETFDH ETNPPL ETS2 EVA1A EXOC3L4 EXOG F12 F7 F9 FAXDC2 FBLN5 FBP1 FBXO32 FCGR2A FCN2 FCN3 FEN1 FETUB FEZ1 FGA FGB FGG FGL1 FMO3 FMO4 FNDC5 FOS FOSB FTCD FXYD1 FXYD2 G6PC1 G6PD GAGE12G GAGE12I GAGE4 GAGE5 GAGE6 GAMT GAS1 GBA3 GCGR GCNT3 GHR GLDC GLS2 GLUL GLYAT GLYATL1 GNMT GOT2 GPAA1 GPC3 GSTA2 GSTM2 GSTZ1 GZMK HABP2 HAL HAMP HAO2 HBA2 HBB HERC5 HERC6 HGFAC HMGCS2 HOGA1 HP HPD HPGD HPR HPX HRG HSD11B1 HSD17B13 HSD17B2 HSD17B6 HSP90AB1 HSPA1B ID1 ID2 IDO2 IFI44 IFI44L IFI6 IFIT1 IFIT2 IFIT3 IFITM1 IGF2BP3 IGFALS IGFBP1 IGFBP3 IGLL1 IL1RAP IL33 IL7R INHBE INMT IRF7 IRF8 ISG15 ITIH1 ITLN1 ITPKA JCHAIN KBTBD11 KDM8 KHK KIF20A KIFC1 KLKB1 KLRB1 KMO KNG1 LAGE3 LAMC3 LCAT LCN2 LEAP2 LECT2 LEPR LGALS3BP LHX2 LILRB5 LIPC LIPG LPA LPIN2 LUM LY6E LYVE1 MAGEB2 MANF MARCO MASP1 MASP2 MAT1A MBL2 MCM2 MCM4 MDK MELK MFAP4 MFSD2A MLEC MMRN1 MPC1 MS4A6A MS4A7 MSRA MST1 MT1A MT1E MT1F MT1G MT1H MT1M MT1X MT2A MTMR11 MUC1 MUC13 MX1 MYH11 MYOM2 NAT8 NDRG2 NME1 NNMT NQO1 NR0B2 NUSAP1 OAS1 OAS2 OASL OGDHL OIT3 OLFML3 OTC P2RY13 P3H2 PAGE4 PAGE5 PAMR1 PANK1 PBLD PCK1 PCLAF PCOLCE PCOLCE2 PDGFRA PDK4 PEMT PGC PHLDA1 PI3 PITX1 PLA2G12B PLAC8 PLG PLGLB1 PLGLB2 PLIN2 PLPP3 PODN PON1 PON3 PPARGC1A PPP1R1A PRC1 PRODH2 PROZ PRSS8 PTGDS PTH1R PTTG1 PYROXD2 RAB3IP RBP1 RBP4 RCAN1 RCL1 RDH16 RDH5 REEP6 REG1A REG3A RGN RIDA RNASE4 RND3 RRAGD RRS1 S100P SAA4 SACK1D SDS SERPINA10 SERPINA11 SERPINA5 SERPINA6 SERPINA7 SERPINC1 SERPIND1 SERPINF2 SERPING1 SF3B4 SFRP1 SHBG SHMT1 SKAP1 SLC10A1 SLC13A5 SLC17A2 SLC19A3 SLC22A1 SLC22A10 SLC22A7 SLC25A15 SLC25A18 SLC25A47 SLC26A6 SLC27A2 SLC27A5 SLC2A1 SLC2A10 SLC2A2 SLC2A5 SLC2A9 SLC38A3 SLC39A14 SLC39A5 SLC46A3 SLC51A SLC6A1 SLC7A2 SMAD6 SOCS2 SORL1 SPINK1 SPINT2 SPP1 SPP2 SQLE SRD5A1 SRPX SRXN1 SSX1 STAB2 STARD5 STEAP1 STEAP3 SULT1A1 SULT2A1 SVEP1 SYT7 TAGLN TAT TBX15 TCEA2 TCIM TDO2 TEK TFR2 TGM3 THBS1 THRSP TIMD4 TKFC TKT TMEM82 TMPRSS2 TMPRSS6 TNFSF10 TOP2A TPR TRIM22 TRIM55 TRIP13 TTR TXNRD1 UBE2C UCK2 UGDH UGP2 UGT1A6 UGT2B10 UNC93A UPB1 VCAM1 VIPR1 VSIG4 XAF1 XAGE1B XDH ZGPAT ZIC2 ZSWIM5

Column: mmc6.xlsx-GSE89377-Gene_symbol
Genes (368): A2M AADAT ACKR3 ACSL1 ACSL5 ACSM3 ADAMTS1 ADAMTSL2 ADGRG7 ADH1A ADH1B ADH1C ADH4 ADH6 ADIRF AFM AKR7A3 ALDH1B1 ALDH6A1 ALDH8A1 ALKAL2 ALPL AMY1B ANGPTL6 ANKRD37 ANXA10 AOX1 APCS APOC4 APOF AQP9 ASPDH ASPM ASS1 AURKA AURKB BBOX1 BCHE BEX1 BHMT BMP8B C11orf96 C1QTNF1 C1R C4BPA C6 C7 C9 CA2 CAT CCDC3 CCDC34 CCL19 CCL2 CCL21 CCL5 CCN1 CCNB2 CD163 CD69 CDC20 CDC25B CDC45 CDCA5 CDKN3 CDO1 CELSR3 CENPF CENPM CES1 CETP CFD CFHR1 CFHR3 CFI CFTR CH25H CHST4 CIDEB CKAP2L CLDN10 CLDN11 CLEC1B CLEC4G CLIC6 CLRN3 CLTRN CNDP1 COL1A1 COLEC11 COX7B2 CP CPB2 CPED1 CRHBP CRISPLD2 CSF2RA CTH CTSG CTSO CXCL12 CXCL14 CXCL6 CXCL8 CYBRD1 CYGB CYP1A2 CYP26A1 CYP2A6 CYP2A7 CYP2C18 CYP2C8 CYP2C9 CYP2D7 CYP2E1 CYP39A1 CYP3A4 CYP4F2 CYP8B1 DBH DCLRE1C DCN DEFB1 DKK3 DMGDH DNAJC12 DNASE1L3 DPT E2F2 ECM1 EDNRB EGR1 EHHADH EPCAM EPO ETNPPL ETS1 EXOG F9 FAM3B FBLN5 FCER1A FCGR2A FCN2 FCN3 FEN1 FETUB FGA FGG FGL1 FHL2 FMO2 FMO3 FOS FOSB FOXD2 FXYD2 GABARAPL1 GAS1 GBA3 GEM GHR GLS2 GLYAT GNMT GPC3 GSTM1 GSTM2 GZMK HACD4 HAMP HAO1 HAO2 HBA2 HBB HEPACAM HGFAC HMMR HP HPD HPX HSD11B1 HSD17B13 HSD17B2 ID1 ID2 ID3 IFITM1 IGF2BP3 IGFALS IGFBP2 IGFBP3 IGFBP6 IGLL1 IL1RAP IL7R INMT INS-IGF2 IRX3 JCHAIN JHY KBTBD11 KCNJ16 KIF20A KLF4 KLRB1 KNTC1 KRT19 LAMA2 LAMC3 LCAT LEAP2 LECT2 LEPR LHX2 LILRB5 LPA LUM LXN LY6E LYVE1 MAMDC2 MARCO MASP2 MBL2 MCM2 MCM3 MCM7 MDK MELK MFAP4 MFSD2A MGP MMP7 MS4A6A MSMO1 MT1A MT1E MT1F MT1G MT1H MT1M MT1X MT2A MUC13 MZB1 NAT2 NCAPG NNMT NTF3 NUSAP1 OLFML3 OXT PAMR1 PBLD PCK1 PCLAF PDGFRA PDK4 PEMT PIPOX PITX1 PLAC8 PLCXD3 PLG PLGLB1 PODN PPP1R3C PRC1 PROM1 PRSS8 PTGDS PTGR2 PTGS2 PTH1R PTTG1 PZP RAB25 RAB3IP RACGAP1 RBP1 RCAN1 RCL1 RDH16 RDH5 RELN RETREG1 RGN RHOB RNASE4 RND3 RRAGD RTN4 S100A8 SAA4 SCTR SDHD SELENOP SEPTIN4 SERPINA11 SFRP5 SH3YL1 SHBG SLC10A1 SLC13A5 SLC22A1 SLC22A10 SLC25A47 SLC27A5 SLC3A1 SLC4A5 SLC51A SLC5A1 SLC5A8 SLC6A12 SLCO1B1 SLCO1B3 SMIM24 SOCS2 SOCS3 SPC24 SPINK1 SPINT2 SPP2 SQLE SRGN SRPX STAB2 STEAP3 STMN1 SUCLG2 SVEP1 TACSTD2 TAT TCAF2 TCIM TDO2 THBS1 THRSP TIMD4 TK1 TKFC TMEM100 TMEM107 TMEM154 TMEM45A TMEM45B TMEM47 TMSB4X TOP2A UBE2C UBE2T UGP2 UGT1A1 UGT1A4 UGT1A7 UGT2B10 UGT2B11 UGT2B17 UHRF1 VIPR1 VSIG2 VTCN1 WLS YBX3 ZGPAT ZIC2 ZWINT

Column: mmc7.xlsx-HCC_vs_HBV-cirrhosis-Unnamed_6
Genes (1994): A1BG A1CF AADAC AADAT AASS ABAT ABCA2 ABCA5 ABCA6 ABCA8 ABCB1 ABCB11 ABCB4 ABCC10 ABCC2 ABCC5 ABCC9 ABCG2 ABCG5 ABCG8 ABHD14B ABHD15 ABHD2 ABHD6 ABL2 ABLIM3 ABRAXAS1 ACAA1 ACAA2 ACACB ACADL ACADM ACADS ACADSB ACAT1 ACBD4 ACBD5 ACE2 ACER3 ACKR2 ACKR5 ACLY ACMSD ACOT12 ACOT13 ACOX1 ACOX2 ACP5 ACSL1 ACSL5 ACSM2A ACSM2B ACSM3 ACSM5 ACSS3 ACTA2 ACTG2 ACTL6A ACVR1C ACY3 ADA ADAM12 ADAM9 ADAMTS13 ADAMTS6 ADAMTSL2 ADAMTSL3 ADAMTSL4 ADCY10 ADGRD1 ADGRG7 ADGRV1 ADH1A ADH1B ADH1C ADH4 ADH6 ADHFE1 ADI1 ADK ADNP ADORA2B ADRA1A ADRB1 ADRB2 ADSS1 ADSS2 AFAP1 AFF3 AFM AGA AGBL3 AGFG1 AGL AGMAT AGO2 AGPAT5 AGPS AGT AGXT AGXT2 AHNAK AHSG AIFM1 AIG1 AKR1C4 AKR1D1 AKR7A3 ALAD ALAS1 ALB ALCAM ALDH18A1 ALDH1B1 ALDH1L1 ALDH1L2 ALDH2 ALDH4A1 ALDH5A1 ALDH6A1 ALDH7A1 ALDH8A1 ALDOB ALMS1 ALPL ALYREF AMBP AMDHD1 AMPD3 ANG ANGPT2 ANGPTL1 ANGPTL3 ANGPTL4 ANGPTL6 ANKLE2 ANKRD29 ANKRD37 ANLN ANO1 ANO4 ANPEP ANXA10 ANXA2 ANXA5 AOX1 AP2B1 APAF1 APBA1 APBB2 APCS APOA1 APOA2 APOA5 APOB APOC1 APOC2 APOC3 APOE APOF APOH APOL1 APOL3 APOL6 APOM AQP11 AQP4 AQP9 AR ARFGEF3 ARG1 ARHGAP18 ARHGAP44 ARHGEF26 ARHGEF3 ARID3A ARID5B ARK2C ARL2 ARL6IP6 ARMC8 ARSD ART4 AS3MT ASAP1 ASAP2 ASGR1 ASGR2 ASL ASNS ASPA ASPDH ASPG ASPM ASS1 ATAD2 ATAD2B ATF3 ATF5 ATOH8 ATP11B ATP1B3 ATP2B1 ATP2B2 ATP6V0E2 ATP6V1H AURKA AURKB AVPI1 AZGP1 AZI2 B3GALNT1 B3GNT5 BAAT BAG1 BAIAP2 BARD1 BAX BBOX1 BCAT1 BCHE BCKDHB BCL11A BCL2L10 BCO2 BCOR BDH1 BDH2 BEND6 BEX2 BHLHE40 BHMT BHMT2 BICC1 BICD1 BIK BIRC5 BKGD BLM BLTP3A BLVRB BMP2K BNC2 BNIP3 BOK BORA BPHL BRCA1 BRCA2 BRIP1 BTBD3 BTG3 BUB1 BUB1B BZW2 C10orf88 C18orf54 C19orf12 C1GALT1 C1QTNF1 C1R C1RL C1S C1orf53 C2 C3 C3orf70 C4BPA C4BPB C4orf46 C5 C5orf34 C5orf46 C6 C6orf62 C7 C8A C8B C8G C9 CA12 CA2 CA3 CA5A CACYBP CALHM6 CALML4 CALU CAMK2B CAMK2N1 CAMSAP1 CAMSAP2 CAMTA1 CAPG CAPN3 CAT CAVIN3 CBR1 CBS CBX1 CBX3 CBX5 CCBE1 CCDC102B CCDC127 CCDC34 CCDC68 CCDC71L CCL11 CCL16 CCL18 CCNA2 CCNB1 CCNB2 CCNE1 CCNE2 CCNG2 CCNJ CCR6 CCT6A CD109 CD14 CD1D CD200 CD24 CD36 CD5L CD93 CDA CDC14B CDC20 CDC25A CDC37L1 CDC6 CDC7 CDCA2 CDCA3 CDCA4 CDCA5 CDCA7 CDCA7L CDCA8 CDCP1 CDH11 CDH19 CDHR2 CDHR5 CDK1 CDK2AP1 CDK4 CDK5R1 CDK6 CDK8 CDKL5 CDKN2B CDKN3 CDO1 CEACAM1 CEBPD CEMIP CENPE CENPF CENPI CENPK CENPL CENPO CENPQ CENPU CENPW CEP128 CEP41 CEP55 CES2 CES3 CETP CFAP70 CFB CFH CFHR2 CFHR3 CFHR4 CFHR5 CFI CFP CHAD CHCHD10 CHEK1 CHI3L1 CHML CHRD CHRM3 CHST9 CIDEB CIMAP1B CIP2A CISD3 CISH CKAP2 CKAP2L CKAP4 CKAP5 CKS2 CLDN18 CLDN2 CLDN3 CLEC1B CLEC4G CLEC4M CLHC1 CLIC1 CLMN CLRN3 CLTRN CLU CLYBL CMBL CMSS1 CMTM3 CMTM4 CNDP1 CNIH4 CNOT11 CNOT6 COBL COCH COIL COL11A1 COL12A1 COL15A1 COL18A1 COL1A1 COL1A2 COL3A1 COL4A1 COL4A2 COL4A3 COL5A2 COL5A3 COL8A1 COLEC10 COLEC12 COMP COQ9 CORO1C CP CPA6 CPAP CPB2 CPD CPEB3 CPED1 CPN1 CPN2 CPNE8 CPS1 CPT2 CREB3L3 CREBZF CRHBP CRISPLD1 CROT CRP CRYAA CRYL1 CRYM CRYZ CSAD CSE1L CSGALNACT2 CSPP1 CSRNP1 CTBS CTDSPL2 CTH CTHRC1 CTNNB1 CTSC CTSO CUX2 CXCL14 CXCL2 CXCL9 CYB5A CYBA CYGB CYP11A1 CYP1A1 CYP1A2 CYP26A1 CYP2A6 CYP2A7 CYP2B6 CYP2C18 CYP2C19 CYP2C8 CYP2C9 CYP2E1 CYP2J2 CYP39A1 CYP3A4 CYP3A43 CYP3A5 CYP3A7-CYP3A51P CYP4A11 CYP4F11 CYP4F12 CYP4F2 CYP4F3 CYP4V2 CYP4X1 CYP8B1 CYRIB DAO DBF4 DBN1 DBR1 DBT DCAF16 DCBLD2 DCDC2 DCLK1 DCLRE1C DCPS DCUN1D5 DCXR DDIAS DDO DDX39A DECR1 DECR2 DENR DEPDC1 DEPDC1B DEPDC7 DGAT2 DGKH DHCR24 DHODH DHRS1 DHTKD1 DICER1 DIO1 DIRAS3 DKK1 DKK2 DLG5 DLGAP5 DLK1 DLL1 DMD DMGDH DMKN DNAJB9 DNAJC12 DNAJC22 DNAJC6 DNAJC9 DNASE1L3 DNMT1 DNMT3B DPP4 DPYS DPYSL3 DRAM1 DRC8 DSCC1 DSEL DSG1 DSN1 DSTYK DTL DTYMK DUSP22 DUSP5 DYNC1LI1 DYNLT5 DYRK2 E2F3 E2F7 E2F8 EBF1 EBF2 ECHDC2 ECHDC3 ECHS1 ECI2 ECM1 ECM2 ECT2 EDIL3 EDNRA EED EEF1E1 EFHD1 EFNA2 EGFL6 EGFR EGR1 EHHADH EIF3H ELF1 ELOVL6 EMILIN2 ENAH ENC1 ENO3 ENPEP ENPP7 ENTPD1 ENTPD5 EOGT EPB41L4A EPB41L4B EPB41L5 EPHA2 EPHX1 EPHX2 EPO EPOR EPPK1 EPS15L1 ERBB2 ERGIC1 ERLIN2 ESM1 ESPN ESR1 ETFDH ETFRF1 ETNK2 ETNPPL ETS2 EVA1A EXO1 EXOSC3 EXPH5 EZH2 F10 F11 F11R F12 F13B F2 F5 F7 F8 F9 FAAH FABP1 FABP5 FAH FAHD2A FAM110C FAM13A FAM149A FAM168A FAM171B FAM216A FAM217B FAM220A FANCD2 FANCG FANCI FAP FAXC FAXDC2 FBL FBP1 FBXO2 FBXO32 FBXO5 FCAMR FCN2 FCN3 FEN1 FETUB FGA FGB FGG FGGY FGL1 FH FIBIN FIGNL1 FIRRM FKBP14 FLVCR1 FMNL2 FMO3 FMO4 FMO5 FNDC4 FNDC5 FOXK1 FOXM1 FOXP1 FOXQ1 FRAS1 FRRS1L FSCN1 FSD1L FTCD FTH1 FUNDC1 FUOM FUT2 FUT6 FXR1 FXYD1 FYB2 FZD3 G0S2 G2E3 G6PC1 G6PD GABARAPL1 GADD45A GADD45B GADD45G GALC GALNT12 GALNT7 GAMT GAREM1 GAS2L3 GAS7 GASK1B GATM GBA3 GBP1 GC GCAT GCDH GCGR GCH1 GCHFR GCKR GDA GDAP1 GDPD1 GFRA1 GGCX GGPS1 GHR GINS1 GINS3 GJA1 GJA5 GJB1 GJB2 GJC1 GK GK3 GLDN GLRX GLS GLS2 GLT1D1 GLYAT GLYCTK GMFB GMNN GMPS GNA14 GNE GNMT GOLT1A GOT1 GOT2 GPAT3 GPATCH2 GPATCH2L GPC3 GPD1 GPD2 GPHN GPLD1 GPM6A GPNMB GPR146 GPR155 GPR160 GPR161 GPRC5C GPSM2 GPT GPT2 GPX3 GPX7 GPX8 GRAMD1C GRAMD4 GRB14 GREM1 GREM2 GRHL1 GRHPR GRIA3 GRTP1 GSDME GSK3B GSTA1 GSTA3 GSTK1 GSTM1 GSTM2 GSTM4 GSTT2 GSTZ1 GTPBP4 GTSE1 GXYLT2 GYG1 GYS2 H2AX H2AZ1 H6PD HAAO HABP2 HACE1 HADH HAGH HAL HAO1 HAO2 HAUS6 HBB HDAC2 HDAC4 HDAC6 HDHD3 HEATR1 HECTD2 HELLS HES1 HGD HGF HGFAC HIBADH HIBCH HIC2 HIF1AN HIGD1A HILPDA HINT2 HJURP HJV HK2 HLA-DQB1 HLF HLTF HMGA2 HMGB2 HMGCL HMGCS2 HMGN4 HMGN5 HMMR HNF4A HNF4G HNRNPU HOGA1 HOMER1 HOMER2 HOMER3 HOOK3 HOXA10 HOXA3 HOXC6 HOXD4 HP HPD HPGD HPN HPR HPX HRG HRH1 HS2ST1 HS3ST2 HS6ST2 HSD11B1 HSD17B10 HSD17B4 HSD17B6 HSD3B7 HSDL2 HSF2 HSPA13 HSPB6 HYAL1 HYI IDNK IDO2 IFNGR2 IGDCC4 IGF1 IGF1R IGF2BP2 IGFALS IGFBP1 IGFBP2 IGFBP3 IGFBP4 IKBIP IL17RD IL18R1 IL1RAP IL32 IL6R ILF2 ILF3 IMPDH2 INAVA INHBC INHBE INPP5F INSIG1 INTS2 IQGAP2 IRF1 IRF2BP2 IRF6 IRF7 IRX3 ISOC1 ITGA2 ITGA6 ITGAE ITIH1 ITIH3 ITIH4 ITLN1 ITPRID2 ITPRIPL2 IVD IYD JAG1 JCAD JPT1 JRKL KALRN KBTBD11 KCNB1 KCND2 KCND3 KCNE3 KCNE4 KCNJ5 KCNJ8 KCNK1 KDM4C KDM5B KDM6A KDM8 KHK KIAA0930 KIAA1671 KIF11 KIF14 KIF15 KIF16B KIF18A KIF18B KIF20A KIF23 KIF26B KIF2A KIF2C KIF4A KIF5B KITLG KLC4 KLF11 KLF7 KLF9 KLHDC7A KLHL23 KLHL7 KLKB1 KMO KNG1 KNTC1 KPNA2 KRT222 L3MBTL1 LACTB2 LAMA1 LAMA4 LAMC1 LAPTM4B LBP LBR LCAT LCN12 LCOR LDHD LEAP2 LECT2 LEF1 LEPR LGALS4 LGR5 LGR6 LGSN LHFPL2 LHPP LHX2 LIFR LILRB5 LIME1 LIPG LMBR1 LMCD1 LMF1 LMNB1 LMNB2 LOX LOXL2 LPA LPCAT1 LPCAT2 LPIN2 LPL LRAT LRG1 LRIG3 LRPAP1 LRRC1 LRRC15 LRRC2 LRRN1 LSM11 LSM7 LTAP1 LTBP2 LTBP4 LY6E LYPD1 LYRM4 LYZ MAB21L2 MAB21L3 MACC1 MACIR MACROD1 MACROH2A2 MAD2L1 MAN1C1 MAOA MAOB MAP1B MAP3K4 MAP3K7CL MAP4K4 MAP7 MAP7D2 MAPK13 MAPRE1 MARCHF3 MARCKS MARCKSL1 MASP1 MASP2 MAT1A MATN3 MATR3 MBL2 MBNL2 MCC MCCC2 MCM10 MCM2 MCM3 MCM4 MCM6 MCM8 MCRIP2 MCTP1 MDFIC MDK MECOM MED28 MELK METRN METTL21A METTL9 MEX3A MEX3D MFAP2 MFAP3L MFSD2A MFSD6 MGAT4A MGLL MGP MGST1 MIB1 MICU3 MID1 MIS18A MIS18BP1 MKI67 MLPH MLXIPL MLYCD MMAA MMACHC MMD MMP1 MMP11 MMP12 MMP16 MMUT MND1 MOCOS MOGAT2 MOGAT3 MPC1 MPDZ MPZL1 MPZL2 MRE11 MRPS23 MRS2 MSH2 MSI2 MSMO1 MSRA MSRB1 MST1 MT1E MT1F MT1G MT1H MT1HL1 MT1M MT1X MT2A MTARC2 MTFR2 MTHFD1 MTMR2 MTSS2 MTTP MUC6 MXRA7 MYCN MYEF2 MYH14 MYL12A MYO1B MYOM1 MYRIP N4BP2L1 NAA15 NAA40 NAAA NADK2 NAGS NAMPT NANOS1 NAP1L1 NAPA NAT2 NAV1 NAV3 NCAPD2 NCAPG NCAPG2 NCAPH NCBP2 NCF2 NCOA3 NDC80 NDE1 NDRG2 NECAB2 NEFL NEIL3 NEK2 NES NETO2 NFE2L3 NFIA NFIC NFYA NGFR NHERF2 NID2 NIPSNAP1 NKD1 NME1 NNT NOCT NOX4 NPM1 NPNT NPR3 NQO2 NR0B1 NR0B2 NR1H4 NR1I2 NR1I3 NR2C2 NR3C1 NR3C2 NR4A1 NR4A2 NR4A3 NRCAM NREP NRG1 NRIP3 NRXN2 NRXN3 NSD2 NSMAF NT5DC2 NTAQ1 NTS NUAK1 NUCB1 NUDCD1 NUDT12 NUDT7 NUF2 NUP133 NUP160 NUP37 NUSAP1 OAF OASL OBI1 OCIAD2 OGDHL OIP5 OIT3 OLFML2B OLR1 OPLAH ORC6 ORM1 OSBPL3 OSGIN1 OTC P3H4 PABPC4L PACC1 PAFAH1B3 PAIP2B PALLD PALM2AKAP2 PALM3 PALMD PANK1 PANK2 PAOX PAPSS1 PAPSS2 PAQR8 PARPBP PBK PBLD PC PCBD1 PCCB PCDH17 PCDHB14 PCDHB16 PCDHB5 PCDHB6 PCK1 PCK2 PCLAF PCNA PCNX4 PCSK5 PCSK6 PCTP PDCD10 PDCD2 PDE11A PDE2A PDE5A PDE7B PDGFRL PDK4 PDP1 PDPN PEAK1 PEBP1 PECR PEG10 PEG3 PELI1 PEMT PER3 PEX11A PEX11G PFAS PFDN4 PFKFB1 PFKFB2 PGAP4 PGLYRP2 PGM1 PGM2L1 PGRMC1 PHF21A PHIP PHLDA2 PHYH PHYHD1 PHYHIPL PHYKPL PI15 PIGC PIGR PIK3AP1 PIK3C2G PIK3R2 PINK1 PIPOX PITPNM2 PKIB PKLR PLA1A PLA2G12B PLA2G2A PLAAT3 PLAAT4 PLAGL2 PLAU PLBD1 PLCB1 PLCB4 PLCXD3 PLEKHA8 PLEKHB1 PLEKHH1 PLG PLGLB2 PLIN1 PLIN4 PLIN5 PLK4 PLN PLP2 PLPP3 PLPP5 PLXDC1 PLXDC2 PLXNA1 PLXNA3 PLXNC1 PM20D2 PNMA1 PNMA6A PNMA8A PNPLA3 PNPO POGK POGLUT2 POLA1 POLE2 POLQ PON1 PON3 POR POSTN POU2AF3 PPARA PPARGC1A PPDPF PPFIA1 PPID PPM1D PPM1H PPM1L PPP1CC PPP1R1A PPP1R3B PPP1R3C PPP1R9A PPP3CB PRAMEF10 PRAP1 PRC1 PRG4 PRIM1 PRIM2 PRKDC PRMT3 PROC PRODH2 PROS1 PROSER1 PROX1 PROZ PRP4K PRR11 PRR18 PRRX1 PRSS23 PRSS35 PRTFDC1 PSMA5 PSMB8 PSPH PTBP3 PTGFRN PTGR1 PTH1R PTHLH PTMS PTP4A3 PTPN12 PTPN14 PTPN20 PTPRG PTPRH PTPRO PTTG1 PUS7 PXDC1 PXDN PXMP2 PXYLP1 PYGL PZP QDPR QPRT RAB11FIP1 RAB11FIP2 RAB17 RAB23 RAB26 RACGAP1 RAD51AP1 RAMP1 RAN RAP1GAP2 RAP2A RAP2B RASAL2 RASD1 RASEF RASGEF1A RASSF3 RBKS RBL1 RBM12 RBM15 RBMS1 RBP4 RBP5 RBPJ RC3H2 RCAN1 RCBTB1 RCC2 RCL1 RCN2 RDH16 REEP6 RELL1 REPS2 RETREG1 RFC3 RFC4 RFX3 RFX7 RGN RHEB RHNO1 RHOJ RHOQ RIDA RIPOR3 RIT1 RMI2 RNASE4 RNASEH2A RND1 RND3 RNF125 RNF128 RNF144A RNF24 ROBO1 ROR1 RORA RORC RPA1 RPGRIP1L RPIA RPL22L1 RPL31 RPL39L RPS21 RPS3 RPS5 RRM1 RRM2 RRP15 RSPO3 RSRC1 RTP3 RUNDC3B RUVBL1 S100A2 S100A6 SAAL1 SACK1D SACK1F SAE1 SALL1 SAMTOR SANBR SAR1B SARDH SATB1 SBNO1 SC5D SCARA3 SCARB1 SCD SCG2 SCP2 SDC1 SDS SDSL SEC14L2 SEC14L4 SEC16B SEC22C SELENBP1 SELENOO SELENOP SEPSECS SEPTIN4 SERPINA1 SERPINA10 SERPINA3 SERPINA4 SERPINA6 SERPINA7 SERPINB9 SERPINC1 SERPIND1 SERPINE2 SERPINF2 SERPING1 SERPINH1 SERPINI1 SESTD1 SFRP2 SFRP4 SFXN1 SGO2 SH3PXD2B SHBG SHCBP1 SHFL SHISA2 SIAE SIGIRR SIGLEC11 SIK1 SINHCAF SKA1 SKA2 SKAP1 SKIL SKP2 SLBP SLC10A1 SLC12A8 SLC13A5 SLC15A1 SLC16A2 SLC17A1 SLC17A2 SLC17A3 SLC17A4 SLC1A1 SLC1A2 SLC1A3 SLC22A1 SLC22A11 SLC22A25 SLC22A7 SLC23A1 SLC23A2 SLC25A10 SLC25A13 SLC25A15 SLC25A18 SLC25A20 SLC25A25 SLC25A42 SLC25A47 SLC25A6 SLC26A2 SLC27A2 SLC27A5 SLC28A1 SLC28A3 SLC2A2 SLC2A5 SLC31A1 SLC35D1 SLC35F5 SLC36A1 SLC37A4 SLC38A3 SLC38A4 SLC38A6 SLC39A10 SLC39A14 SLC39A5 SLC41A2 SLC44A1 SLC45A4 SLC46A3 SLC47A1 SLC4A4 SLC4A7 SLC51A SLC66A2 SLC67A1 SLC6A1 SLC6A12 SLC6A16 SLC6A8 SLC71A2 SLC7A1 SLC7A11 SLC7A2 SLC7A9 SLC9B2 SLC9D1 SLCO1B1 SLCO1B3 SLCO2B1 SLF2 SLFN12 SLITRK4 SLPI SMAD6 SMARCA4 SMARCC1 SMC2 SMC4 SMCR8 SMIM14 SMOC1 SMS SMURF2 SMYD3 SNRPB SNRPD1 SNX16 SNX5 SOAT1 SOBP SOCS2 SOCS7 SOD2 SORD SORL1 SOX4 SOX5 SOX9 SPARC SPAST SPATA6L SPATS2 SPC25 SPDL1 SPHK1 SPIN3 SPIN4 SPINK1 SPOCK1 SPOPL SPP2 SPRING1 SPRYD4 SPTBN2 SRD5A1 SRD5A2 SRGAP2 SRPK2 SRXN1 ST3GAL1 ST3GAL6 ST6GALNAC5 STAB2 STAP2 STARD10 STARD3NL STARD5 STEAP2 STEAP3 STEAP4 STIL STK17A STK26 STK35 STK39 STMN1 STT3A STX3 STX6 STX7 STXBP4 STXBP5 STXBP6 SUCLG2 SUCO SULF1 SULT1A1 SULT1A2 SULT1B1 SULT2A1 SUOX SUSD1 SUSD5 SUV39H2 SYBU SYNJ2 SYT17 SYT7 SYTL4 SYTL5 TACC3 TAF1A TAF1D TAF5 TAPBPL TARBP1 TASP1 TAT TBC1D16 TBC1D4 TBX15 TCEA2 TCEA3 TCF12 TCF3 TCP10L TDO2 TENM1 TET1 TET3 TF TFDP1 TFDP2 TFPI2 TFR2 TGFB2 TGFBR1 TGFBR3 TGM2 THBS4 THRSP THUMPD2 THY1 TIAM2 TIGD2 TKFC TKT TLCD3A TLCD4 TLR3 TM6SF2 TM7SF2 TMA16 TMED3 TMED5 TMEM100 TMEM117 TMEM119 TMEM131L TMEM154 TMEM165 TMEM176A TMEM176B TMEM178A TMEM181 TMEM184A TMEM205 TMEM255A TMEM267 TMEM45A TMEM53 TMEM65 TMEM67 TMEM86B TMF1 TMOD1 TMPRSS2 TMPRSS6 TMSB10 TMT1A TMT1B TNC TNFAIP6 TNFRSF19 TNFRSF1B TNFSF4 TNNC1 TOP2A TOP6BL TOPBP1 TP53I3 TP53INP2 TPD52L1 TPM2 TPMT TPPP TPPP2 TPX2 TRAF5 TRAM1L1 TREH TRIM13 TRIM15 TRIM16 TRIM24 TRIM59 TRIM71 TRIP13 TRNP1 TRPC1 TRPM4 TRPM8 TSC22D1 TSEN15 TSKU TSLP TST TTC13 TTC36 TTC38 TTC39A TTC39C TTF2 TTK TTLL4 TTPA TTR TUBA1A TUBA1B TUBA1C TUBE1 TUFT1 TUG1 TULP4 TWIST1 TXNL1 TYMS UBA2 UBALD1 UBAP2 UBASH3B UBE2C UBE2D1 UBE2L6 UBE2Q2 UBE2QL1 UBE2S UBE2T UBTD2 UBXN10 UBXN7 UGT2B15 UGT2B17 UGT2B28 UGT2B4 UGT3A1 UHRF1 UHRF2 UNK UPB1 UPP2 UQCRQ URB2 UROC1 USP31 USP46 USP6NL UTP25 UXS1 VAMP2 VANGL1 VANGL2 VAV3 VCAN VIPR1 VNN1 VPS37C VPS54 VRK1 VXN WASF1 WDHD1 WDR4 WDR72 WIF1 WNK3 WTAP WWC1 XDH XK XPO5 XPR1 XRCC4 XYLT1 YAP1 YBX3 YEATS2 YEATS4 YWHAQ YWHAZ ZBED4 ZBED5 ZBED8 ZBTB16 ZBTB26 ZBTB34 ZBTB41 ZC3HAV1L ZDHHC13 ZDHHC20 ZFP36 ZFP82 ZG16 ZGPAT ZIC2 ZKSCAN7 ZMYND12 ZNF107 ZNF112 ZNF135 ZNF239 ZNF260 ZNF280C ZNF292 ZNF300 ZNF318 ZNF320 ZNF385B ZNF404 ZNF415 ZNF43 ZNF430 ZNF431 ZNF468 ZNF471 ZNF496 ZNF502 ZNF506 ZNF518A ZNF532 ZNF551 ZNF559 ZNF594 ZNF610 ZNF624 ZNF667 ZNF677 ZNF678 ZNF681 ZNF697 ZNF70 ZNF703 ZNF711 ZNF736 ZNF738 ZNF764 ZNF765 ZNF792 ZNF813 ZNF83 ZNF850 ZNF880 ZNF883 ZNF92 ZWILCH ZWINT
